Paper: PMC4530889
Gene lists read by software from the paper's tables and supplementary files (Rummagene). Names were converted to human gene symbols, whatever the organism studied; row order is not kept.

Column: pone.0134878.s010.docx-0-Unnamed_0
Caption: both DBA iPSCs lines, and that of 11 genes significantly decreased in both lines (**S3 Table**)  Common genes whose expression differed by 2-fold or more between DBA iPSCs with RPS19 or RPL5 mutations and wild type iPSCs.(DOCX)  Click here for additional data file
Genes (75): ADAMTS9, AHNAK, CDH11, CDH2, CDH6, CER1, COLEC12, CRYZ, CSRP1, CST1, DKK1, DUSP6, ELMO1, EOMES, F2RL2, FBN1, FBN2, FLRT2, FLRT3, FN1, FRZB, GK3, GLIPR1, GLT1D1, GPC6, GPR50, GREB1L, GREM1, GRID2, GRPR, HAS2, HHLA1, HLA-DPA1, IFI16, IGFBP5, ITGA5, KDM5D, LGI1, LGR5, LIX1, LLPH, LUM, MAGED2, MIXL1, MMP2, MX2, NLGN4Y, NNAT, NODAL, NTS, PCDH10, PKIB, PLAT, PLP1, PRRX1, PRTG, RGS5, RHOBTB3, RPS4Y1, S1PR3, SERPINE1, SLC2A3, SNAI2, TAGLN, TGFBI, THY1, TMEM88, TNC, TYW3, USP3, WLS, ZEB1, ZFP42, ZNF229, ZNF506

Column: pone.0134878.s013.docx-0-Symbol
Caption: p<0.05, FDR<0.05. Among these genes, 48 genes were restored in the RPS19 corrected lines (**S6 Table**)  Genes were significantly changed in DBA cells with RPS19 mutation compared with the wild-type and restored in the correct lines at day 8 differentiation.(DOCX)  Click here for additional data file
Genes (45): ADAMTS6, AHSG, ANXA3, ARHGDIB, BNC1, CALB2, CCBE1, CDCA7L, CDON, CENPV, CTSC, CYYR1, EYA2, FAR2, FKBP5, GPR87, GRHL2, H2AC4, HOOK1, INHBA, ITGA4, KIT, LCN9, LRATD2, MACC1, MNS1, NEXN, PATJ, PCSK5, PIK3CG, PRRG4, RASGRF2, SLC1A3, SLCO4C1, SLFN13, SPAG7, SPNS2, SPTLC3, SYT11, TFAP2A, TMEM178B, TNFRSF19, TNFSF15, VAV3, ZNF562
